Paper: PMC9529947
Gene lists read by software from the paper's tables and supplementary files (Rummagene). Names were converted to human gene symbols, whatever the organism studied; row order is not kept.

Column: 41598_2022_Article_19740.nxml--Gene_name
Caption: publicly available data sources with their NCBI and Uniprot accession numbers listed in Table **5**  Gene accession numbersLnx1Lnx2Smurf1CDC42RAC1RHOARHOCPafah1b1ARHGDIAPAFAH1B3
Genes (6): PAFAH1B3, RHOA, CDC42, ARHGDIA, RAC1, RHOC
